Paper: PMC9485713
Source: Rummagene, which extracts columns of genes from supplementary tables. Genes are given as human symbols even where the study used another organism, and not in the table's order.

Column: 5249576.f4.txt--gene
Caption: Table S4: online databases to predicted 42 target genes of these seven miRNAs  Click here for additional data file
Genes (42): GPRC5A, RASSF8, SGMS2, CCT6A, RCC2, LDLR, RNF43, HDGF, ZEB1, WNT10B, HOXC8, STK32A, NXPH3, PCP4L1, PAPSS2, AOC3, SECISBP2L, WNT1, SGK1, S1PR1, MEIS1, VASH1, PPIL1, LIMD1, TGFB2, TGFA, CEP55, DAB2IP, RGS17, SIRPA, TRIM59, TMEM151B, FOXA1, STARD13, MKI67, NPTX1, CDK5R1, EGLN3, SCAI, CDCA7, DNAJB4, KLF6
